Gene lists read by software from the paper's tables and supplementary files (Rummagene). Names were converted to human gene symbols, whatever the organism studied; row order is not kept.

Genes (163): TBCA, SCAMP1, CHMP4C, IQGAP3, FBXL5, ZNF268, LETM2, RXFP1, IKBKB, FKBP5, RBBP5, ABHD12, RETSAT, TLR3, ZNF34, MIOS, ATG14, UBR5, ZFP36, F8A3, SGMS1, RB1CC1, SLC25A32, TUBD1, H2AB3, ZKSCAN1, ZNF491, PRRG4, FUCA2, FRS2, DYNC1I2, PINK1, VPS13B, CALCRL, SBF2, PLPP5, ADSS1, ALKBH8, TCEA2, COX6C, SLC9A9, SPRYD3, CLTB, POLR2E, PTDSS1, CES3, WDR74, CNTN1, CDK5RAP1, ATP6V1A, NME6, INTS8, DTD2, MTERF3, BRF2, NAA50, FGF1, PSMD9, RCSD1, PPP1R16A, ZC2HC1A, RCC1, TPD52, EEFSEC, GSDME, AFTPH, MBD2, MEAK7, ELMOD3, INF2, ESYT1, DNMT3A, DCAF13, FEM1C, CLU, TMEM259, U2AF1, ST3GAL1, SSBP1, ALG10B, ANKRD10, TTI2, SIN3A, LAMC1, BIRC6, PKN1, PAPSS2, FAM91A1, IL17RA, H2AC8, DSTYK, ANGPT1, YIPF4, KLF10, SYNE1, C12orf57, TARS3, GHR, SDHAF3, ENKD1, PDCD1LG2, PCDHB3, H1-2, DHPS, ARHGEF12, DEPTOR, STK17A, ATAD2, TMBIM6, FMN1, SEMA4B, GALM, GREM2, RALGDS, PARL, TRIR, CDC20B, EFR3A, L3MBTL3, NUP107, LMO3, NSD3, ZNF616, EIF4EBP1, POLDIP3, TXNIP, H4C3, RAB37, BCL6B, VWA2, CLNS1A, UGP2, FBXO4, ETFA, H2AC6, H4C8, RBIS, LRRTM3, TSPOAP1, NIPAL2, ENPP2, DDR2, AGBL5, SEMA3C, MEST, FOSL2, DPY19L4, IFT172, METTL2A, HECTD2, TRRAP, H2BC11, ABCB5, H3C12, RPS6KB1, EYA1, NDUFC1, DPP9, C16orf86, HAS2, ZNF512B, ZNF750, RPA3
Column: ppat.1004240.s007.xlsx-master_table_bcbl1-gene_symbol
Caption: by LANA ChIP-Seq in BCBL-1 cells and TIVE-LTC cells is provided in the supplement (**Tables S2**)  Potential cellular targets regulated by LANA in BCBL-1 cells. (XLSX)  Click here for additional data file

Genes (18): CLTB, MEAK7, DNMT3A, HECTD2, VWA2, ATG14, LRRTM3, SGMS1, BIRC6, IQGAP3, SPRYD3, PSMD9, PINK1, ADSS1, PCDHB3, PARL, PAPSS2, NIPAL2
Column: ppat.1004240.pdf-14-BCBL-1_cells

Genes (15): WDR74, ADSS2, ZNFX1, POLR3E, EIF1, TSEN2, PLEKHG2, H2AC21, TUBA1B, MRPL53, CFAP418, NFYC, TAMM41, CCDC90B, H1-2
Column: ppat.1004240.pdf-14-TIVE-LTC_cells

Genes (492): CCDC137, H2AC18, CSKMT, ZNF775, ADNP, H3C2, TGIF1, STAT1, THBS1, PDE8A, WDR74, FTSJ3, PARP2, TADA3, SNAPC5, PLCB4, PYGO2, TAMM41, ARPC4, BBS10, SLC16A3, CDH6, LUC7L2, EEF1A1, SLC75A1, FADS1, NSL1, SCAMP3, H2BC5, MRPS23, C19orf33, OXLD1, RPS27, VPS28, NARF, HNF1B, TK1, SQOR, SLC4A2, H2BC3, USP30, TK2, JUNB, H4C5, CKS1B, H3C14, SKA2, ITCH, SUMF2, ZNF217, ANKRD2, RAI14, IRF2BP2, AZI2, TTI2, NUP85, PDE4DIP, CYC1, H3C11, PFKFB2, PSMC5, TUBA1B, MIB2, MRPL53, H3C1, AMACR, MYL6, GBA1, TRMO, TSEN2, TGM2, JMJD4, H2AC21, H2AC7, TUBD1, CASP2, ADGRG3, JMJD8, THBS4, ADAMTS12, RSF1, SPHK1, ABHD16B, CRELD1, FAM120C, MITD1, KPNB1, HAS3, NOL11, AKT1S1, SHISA2, HMGN2, CD44, H2BC17, ATG7, JUN, ZC3HAV1, PAX8, GABPB2, C12orf57, H3C12, H4C3, RPS6KB1, N4BP2, CBX5, ACTMAP, ANKRD13D, ARL4C, SCRIB, TMED1, RBKS, NFS1, H1-3, EXOSC6, H2AC4, MKRN2, RIC8A, H3C15, RIN1, RPS9, STX3, MRPL12, H2AC11, LMCD1, S100A10, NUP107, SNRPA, EMC3, H3C13, TNFRSF12A, FTL, STUB1, COX11, TUBA1C, SF3B3, BHLHE40, OGG1, RBM33, H4C1, ARL16, CLNS1A, HNRNPU, CAPNS1, POLG, TEFM, FANCD2, ZFHX4, SPP1, CCDC85B, HSPA5, KIFC3, TPI1, PCIF1, H2BC12, ARAP1, ILF2, UBE2D3, ANKRD12, TRIM37, RAB5IF, SERPINH1, TLE1, GPRC5C, H3C4, SNX16, DPP9, SPG11, ACTG1, H2AC20, IL17RC, EREG, H2AC19, NPAS4, MALT1, S100A13, RPL38, UCKL1, SSH3, H4C2, PRR11, FN1, CDK5RAP1, SNAP47, AKAP8, POLR2H, JAGN1, BDNF, MFSD11, JUND, APRT, RPTOR, H2BC21, LASP1, LRRC61, PSMB10, UHRF1, PSMB3, EDEM1, PITPNM1, RBM4B, ACTB, ARRDC3, H1-5, THUMPD3, BET1L, MMP10, HAVCR1, POLR3E, GLS, PPP6R3, ZBTB11, CCDC198, PKM, PAAF1, NDUFS7, TPM1, C19orf53, ZNF646, DUSP1, HNRNPA1, TMEM134, TBXAS1, KMT2E, ECH1, PLEC, RCE1, NUDT15, RNF213, IRAK2, RAD9A, TTYH2, PPARG, UNK, COX20, MDM2, UBN2, TUBB4B, DPP3, CUEDC1, VIM, MAN2C1, YAP1, ARHGAP42, PBLD, IDUA, TAF2, MRPL16, RUMY1, CD70, GDF15, HGS, SETD1B, ACTL10, HNRNPL, NUF2, COA4, RBBP5, ATP5PF, WDR24, PLPP6, BRMS1, RPL36, FAAP100, RAP2A, SEC13, BABAM2, SLC3A2, GABPA, H2AC17, MKS1, ADSS2, ILF3, PLAC8, SSBP1, PSMB4, H2BC11, TRIM25, MYC, MRPL24, PHLDA1, ZNF34, THBS3, GRAMD2A, GRIA4, CKAP2, AHNAK, CFLAR, CLTC, HRH1, PDF, ZFP36L1, H4C4, RAD18, GNA13, NT5C, RAB1B, UQCC1, GAPDH, RBMS3, RBM4, STRADA, ARHGDIA, NOP53, DENR, ERCC5, TM4SF19, COG4, SLC50A1, ID1, ZMYND8, TMSB10, AGBL5, PTP4A2, DRC8, MBTD1, H4C13, IMPDH2, ZC3H10, CLCF1, NUCKS1, SLC2A2, VCAN, CLCN2, EIF1, SPTBN1, NAT10, H1-10, FADD, MRPL11, NDUFC2, MRPS33, INHBA, H2AC8, HNRNPH3, BCL9L, SETD5, CCDC97, CFAP418, ZFP36, PCBP1, TATDN3, BBS1, POLR1B, ZNF513, SLC45A2, TTLL3, HNRNPH1, HEXIM1, SQSTM1, VHL, SHC1, HCFC1R1, SMARCD2, ZNF668, KLF6, DCUN1D5, H2AC16, MCL1, ZNFX1, TRIM47, SEPSECS, SMYD3, CKLF, POLD4, STXBP4, H2AC12, ACTR3, NIBAN2, PLEKHG2, TRIM52, EDEM2, ANXA2, OR2T1, SMG8, CCDC90B, DGKH, CNST, RTN4, NFKBIZ, TATDN2, ATP5MC2, TMSB4X, H3-3B, RPL32, H4C12, RALGPS2, PLK2, SLC38A2, PPM1D, FUS, RBX1, SOST, NFYC, MYL12A, ELF3, FTH1, RBM14, PABPC4, MAZ, PRRT3, C5orf15, SRSF2, TRIM7, INTS2, CEBPD, FAM168A, ANAPC15, TLCD1, SLC20A1, FOSL2, UBC, CTSD, RBM39, KNL1, CEBPB, CYB5B, H2BC9, CD68, TMEM179B, TBC1D17, IL18BP, ASXL1, CPNE1, CCN1, ROMO1, SHF, WBP1, DDX5, ADGRG1, FGGY, DVL2, YOD1, CTNNAL1, CHCHD5, BCL2L1, PPP1R37, H4C8, DYNLT2B, EEF1AKMT1, H1-4, ITPR1, TACO1, RAF1, DDIT3, DYNLRB1, DUSP6, THOC6, RCC1, SECISBP2, TFB2M, CDK2AP2, VGLL4, RAPGEF3, DDIT4, ITGA3, ABCA1, HIPK2, PLEKHA7, MTG2, SRSF1, OXTR, SLC29A2, MTX1, H2BC18, METTL15, TRAF7, CHTOP, MRPL30, BICC1, RARRES2, FHL2, HMGN4, RPUSD3, KRTAP5-10, CHKA, TRIM41, MZF1, KCMF1, SUMF1, ARL8B, SCAND1, POLDIP3, STXBP3, UGCG, H2AC6, UTP18, BTBD10, RPL41, PTPN23, H1-2, YWHAZ, PPP1R15B
Column: ppat.1004240.s008.xlsx-master_table_ltc3o4-gene_symbol
Caption: in BCBL-1 cells and TIVE-LTC cells is provided in the supplement (Tables S2 and **S3**)  Potential cellular targets regulated by LANA in TIVE-LTC cells. (XLSX)  Click here for additional data file

Paper: PMC4102568
